Gene lists read by software from the paper's tables and supplementary files (Rummagene). Names were converted to human gene symbols, whatever the organism studied; row order is not kept.

Genes (64): HSD17B11, SF3B3, TK1, POLR1D, MYG1, LCN2, PLAC8, CBFB, KIF11, ACD, SLC26A2, ASNS, RFWD3, ESPL1, PRMT1, PAXIP1, NUSAP1, TIMP1, IPO5, DTYMK, NFE2L3, MAOB, GDF15, EZH2, CHGB, ECT2, JAG2, SLC35D1, PDE4D, CCNB1, F12, PACSIN2, TESC, EXOSC5, TMEM147, TST, SLCO4A1, TGFBI, SLC22A5, NUTF2, ITM2C, S100A11, CDCA8, ETHE1, CAMK2N1, IFITM3, SNRPA, CENPN, TIMELESS, CKB, MALL, NAP1L1, CDH3, TRMT1, PUS7, MCM2, IFITM2, KIF4A, TXNIP, LMNB2, HSD11B2, TSPAN7, GTPBP4, MCM3
Column: 41467_2024_49221_MOESM7_ESM.xlsx-Fig_S1-Unnamed_2

Genes (565): PDHA1, MRPL37, DDX19B, GFM2, MRPL50, C10orf67, CASP8, SLC27A3, HSPE1, PLD6, NUDT1, MMAA, WASF1, NDUFB4, MRPS21, NAXE, DDX55, CIAPIN1, IKBKE, TRMU, FBXL4, MTUS1, QTRT1, ABHD10, ACSM5, SCO2, BBOX1, RRM2B, MRPL47, DAOA, CRAT, PPP1R13B, CHCHD4, SKIC2, MRPL40, MIGA2, DDX1, MRPS16, MECP2, ABCD3, MTHFS, OPA3, PRDX5, CS, GSR, MDH1, CYC1, UNG, BIK, SLC25A32, HSPA4, TRMT10C, ATF2, TARS2, PIN4, MLXIP, MRPL44, PUS1, DYNLL1, MKKS, QTRT2, MRPS22, CSKMT, APEX1, MRPS18C, IFIT2, PDHX, DMPK, ATG3, MRPL27, MX2, COX7A2, MRPL9, MRPS26, DDX18, COX10, MRPL46, LRRC59, NDUFAF6, DDX17, PHB2, DDX50, SHC1, POLRMT, VAMP1, STOX1, SNN, TYMP, PDE12, TRNT1, DNAJA2, LYRM7, HAGH, VCP, BNIP3, DDX25, MRPL11, MALSU1, NRGN, DCN, PPA2, ARG1, HADHB, TFDP2, EIF2AK3, YME1L1, MRPS7, PDPR, DHX37, MRPS6, IDH1, NDUFB2, MRPL24, MICOS13, AFG1L, EIF4A3, SOD1, HERC2, LACC1, SLC25A40, BNIP3L, MRPL28, CYP11B2, PPP1CC, ARL2BP, GPX4, MICU1, MRPL3, HTRA2, ALDH1A1, ATG7, COX7A1, DUSP18, NFU1, PDF, ABHD8, PPARGC1A, DHX35, SLC29A1, YWHAG, SLC25A12, TIMM29, SLC25A52, CMC2, ALDH1L2, SLC25A33, UQCRC2, GPT, COQ6, MRPL16, MRPL41, OTC, MRPS12, MRPL32, NDUFS5, E2F1, MTHFD1L, BCO2, P2RX7, MRPS2, CMPK2, ACSS1, DNA2, MRPL53, MRPL54, UBB, BCL2, TP53AIP1, COX6A1, TMEM102, ATPAF2, TIMM8B, MRPS25, AMBRA1, TRIT1, CFAP410, MRPL45, MRPS31, NDUFA5, MRPL12, CDC37, STARD13, STAT3, MRPS18A, AGPAT5, CARD19, PINK1, SLC25A51, TIMM44, LETM2, GRPEL2, RPS6KB1, DDX3X, COA7, RTN4IP1, ETFB, DDX47, SORD, ETNPPL, YWHAE, GCLM, DDX4, DDX39A, RTL10, MRPL42, PRIMPOL, MRPS18B, NDUFS3, SLC25A45, LARS2, EI24, PRORP, FDX2, DDX46, LPIN1, RBFA, DYNLL2, APEX2, GABPB1, MEF2A, IMMT, MRPS34, CPT2, CLIC1, CHCHD2, CPT1C, ATAD3A, ARL2, RMND1, PSEN1, MRPL18, ANXA1, METAP1D, PDE2A, BOLA3, ATXN3, MTOR, NSUN3, MRPL43, YWHAZ, MRPL15, TIGAR, MRPL55, YWHAB, CMC1, MRPS23, CDK5RAP1, AIFM1, EYA2, PGR, DDX11, CKMT1A, SFXN3, GSTK1, MT3, SUOX, KDR, TERT, PPP2R2B, GPER1, VPS35, SLC25A41, MRPL21, SLC11A2, HIBADH, PDHA2, PNPLA7, SQSTM1, GOLPH3, MTHFD2L, TXN2, BOK, MRPS9, CISD3, DDX20, YWHAQ, TOMM20L, TXNRD2, YWHAH, ALKBH1, LGALS3, SLC25A37, CASP1, MOAP1, MCL1, BAX, NT5M, MRPL10, CAMK2A, TP53, DHX33, GCAT, CREB1, AMT, MRPS5, PTRH1, PRKN, GOT1, COX7C, MSTO1, UQCRC1, NUDT13, EARS2, RNASEH1, TIMM13, DHX30, LYN, MRPS11, MRPS28, LACTB, ADPRS, ALOX12, MRPS14, MRPL49, BAD, TP53BP2, AKR1B15, MRPS15, ERAL1, MRPS10, INF2, NBL1, NME2, MTG1, TP63, MYC, MRPL30, NOL3, DDX23, TRMT5, MRPL1, DNAJC11, BCL2L2-PABPN1, POLG2, DDX42, COX11, TEFM, HIP1R, BCAT1, TOP1MT, MRPS30, DHX16, SLC25A22, PNPT1, UBA52, AKT3, LIG3, CRTC3, PCCA, RAD51, NDUFA10, MRPL39, MYO19, HSPA1A, COASY, COX17, SLC25A21, MAPK8, PI4KB, DDX24, YARS2, CYCS, DDX54, TIMM50, MRPL20, DAO, SLC25A31, MRPL14, TP73, MRPL52, MRPL34, MAPT, BHLHA15, TXNIP, HAX1, FLAD1, PPOX, MPG, TMBIM6, DDX31, SPATA19, PTCD3, DUT, RAF1, ABL1, ALAS1, PLN, MRPL4, PARP1, RPS3, CEBPZOS, NARS2, GLRX2, ENOSF1, FOXRED1, MYG1, NDUFS2, UQCC2, PPP2CB, FXN, MT-CO3, PCK2, GPD1, DDX5, NFS1, CA5B, ATG14, AURKAIP1, DIABLO, SLC25A10, SOX10, COX7B, SLC3A1, ECSIT, NDUFB1, DDHD1, ABCB8, SUCLG1, PPARGC1B, SLC25A39, DDX28, PRKCA, PPRC1, CKMT1B, RPS27A, DHX32, RNF144B, GJA1, THOP1, MRPL36, NDUFC1, SARS2, TIMM21, COX7A2L, GSK3B, CARS2, BCL2L1, MTRFR, MRPL33, PRELID1, GRSF1, MPC1, MFF, MRPL17, RNASEL, ATP5F1C, MRPS27, CYP11B1, REXO2, SUPV3L1, ACSL5, PARK7, SFXN2, MLLT11, SLC25A53, UBC, MRPL22, BCL2L2, ELAC2, BBC3, MTRF1, ACADM, NAIF1, GSK3A, UQCC3, STAR, LDHD, PARG, SNCA, PCK1, COX15, FASTK, AKT1, MTFMT, KGD4, PPP3R1, ATAD3B, PDSS1, ERBB4, GPT2, CFL1, AFG3L2, POLDIP2, CKMT2, CLPX, ENDOG, MRPS33, MRPL19, FASTKD5, MRPS35, MX1, DDX41, MRPL48, NDUFA7, PRODH, NRF1, CIMAP2, NSUN4, COX6C, GZMB, TAT, MTG2, PEX5, TFDP1, DHTKD1, PYURF, MRPL13, COX18, IFIH1, CDS1, MIPEP, OGG1, ALDH3A2, HSPA1L, MARS2, MICU3, PIF1, ROMO1, SLIRP, PPP2R3C, MRPL2, DDX10, KMO, RARS2, DDX27, DAP3, MRPL51, MRPL57, JTB, COX6B1, MRPS17, MRPS24, SDHAF3, CYP27A1, OPA1, DHX34, SFN, DNM1L, DDX56, NUDT2, PHYKPL, CCAR2, LRPPRC, GABPA, NDUFAB1, DDX21, NUDT9, MRPL38, MRPL35, CDKN2A, TSPO, MRPL23, TDRD7, NOA1, NR3C1, ACACB, DHRS2, DHX38, TTC19, NDUFV1, NDUFB8, LYRM4, BCKDHA, PARS2, PID1
Column: 41467_2024_49221_MOESM7_ESM.xlsx-Fig_S1-Unnamed_3

Paper: PMC11167044
